Source: Rummagene, which extracts columns of genes from supplementary tables. Genes are given as human symbols even where the study used another organism, and not in the table's order.

Genes (5): CAT GAPDH HMOX1 NFE2L2 SOD1
Column: painreports-10-e1372.nxml-Table_2-Gene

Paper: PMC12634240
